Gene lists read by software from the paper's tables and supplementary files (Rummagene). Names were converted to human gene symbols, whatever the organism studied; row order is not kept.

Genes (43): NFYA, PKNOX1, GATA1, ETV6, MAX, ELF1, E2F1, NFYB, JUND, ZBED1, USF2, ATF7, TCF12, EBF1, NFIC, CTCF, ZNF143, ELF4, ELK1, SP1, MEF2C, TAL1, TBX21, SOX6, YY1, E2F7, NFE2, JUNB, NR2F1, MNT, BHLHE40, NRF1, GABPA, ESRRA, RUNX3, CREB3L1, TBP, ZBTB7A, EGR1, CREM, GATA2, SRF, RFX5
Column: 13059_2020_2075_MOESM3_ESM.csv--TF
Caption: TFBSs. We evaluated 28 TFs in GM12878 and 29 TFs in K562 (Additional file **3**)  Additional file 3 Table S2. List of TF binding motifs used in the study with their JASPAR accession numbers

Paper: PMC7333383
